Gene lists read by software from the paper's tables and supplementary files (Rummagene). Names were converted to human gene symbols, whatever the organism studied; row order is not kept.

Genes (14): DLG1 FAM81B FAM81A CAMK2A DLG4 CAMK2B GRIN2A SHANK3 DLG2 SYNGAP1 GRIN2B DLGAP1 DLG3 GRIN1
Column: pbio.3002006.s014.xlsx-Fig2D-Sequence_similarity_between_human_postsynaptic_proteins_and_their_orthologs

Genes (18): GRIA2 PPP3CA IQSEC2 GLUL DNM1 GRIN1 DLGAP1 GRIN2B GRIN2A NEFL SPTBN1 DLG1 ABLIM1 DLG2 GRIA1 GRIA3 BAIAP2 IQSEC1
Column: pbio.3002006.s014.xlsx-FigS1-Unnamed_2

Paper: PMC10919877
